Paper: PMC5524372
Gene lists read by software from the paper's tables and supplementary files (Rummagene). Names were converted to human gene symbols, whatever the organism studied; row order is not kept.

Column: v1.xml-Table_III-Gene_name
Genes (15): BGLAP, GAPDH, IBSP, LPL, PDE10A, PDE11A, PDE3A, PDE3B, PDE4A, PDE4B, PDE4C, PDE4D, PDE7A, PDE7B, PLIN1
